Paper: PMC10279539
Source: Rummagene, which extracts columns of genes from supplementary tables. Genes are given as human symbols even where the study used another organism, and not in the table's order.

Column: main.pdf-1-Unnamed_0; main.pdf-1-Unnamed_1
Genes (8): CD7, CD33, NCAM1, PTPRC, IL3RA, ANPEP, FCGR1A, CD14
